Gene lists read by software from the paper's tables and supplementary files (Rummagene). Names were converted to human gene symbols, whatever the organism studied; row order is not kept.

Genes (13): APEX1, EXO1, FEN1, LIG1, LIG3, LIG4, MBD4, PARG, PARP1, PARP2, SMUG1, UBE2N, UNG
Column: mmc2.xlsx-Sheet1-Target
Caption: (Figure 1C; Figure S1H). Sub-dividing tumors into three different categories (lymphomas, epithelial, or mesenchymal; **Table 1**)  Table S1. CRISPR constructs and cloning oligos used to generate cell lines, related to STAR Methods

Paper: PMC7895907
